Paper: PMC9701751
Source: Rummagene, which extracts columns of genes from supplementary tables. Genes are given as human symbols even where the study used another organism, and not in the table's order.

Column: Datasheet1.pdf-0-Gene
Genes (69): AIF1L, ALDH1A3, ARHGAP45, BPIFA1, C1QL4, C3, CARD11, CCL28, CD1E, CD200, CD74, CD83, CFTR, CILP, CLU, CRHR2, CXCL1, CXCL17, CXCL2, CXCL3, CXCL6, CXCL8, DOCK2, DUSP14, ENPP3, F2RL1, FBXO32, FCGBP, FGL2, GAPDHS, GIMAP5, HAVCR2, KLK1, KLK9, KRT18, KRT3, KRT7, LBP, LCP1, LPIN1, LTF, MCOLN2, MMP25, MPEG1, MTMR11, MUC5AC, MYO1F, PARVG, PHACTR1, PI16, PIGR, PKDCC, PLCXD1, RARRES1, RUNX1, RUNX3, SEPTIN4, SHANK2, SLAMF7, SLC25A45, SPP1, STEAP3, TLR9, TNFSF9, TRPV6, UNC13D, WNK4, YOD1, ZDHHC13

Column: Datasheet1.pdf-0-Original_Gene_Annotation
Genes (67): AIF1L, ALDH1A3, ARHGAP45, BPIFA1, C1QL4, C3, CARD11, CCL28, CD1E, CD200, CD74, CFTR, CILP, CLU, CRHR2, CXCL1, CXCL17, CXCL2, CXCL3, CXCL6, CXCL8, DOCK2, DUSP14, ENPP3, F2RL1, FBXO32, FCGBP, FGL2, GAPDHS, GIMAP5, HAVCR2, KLK1, KLK9, KRT18, KRT3, KRT7, LBP, LCP1, LPIN1, LTF, MCOLN2, MMP25, MPEG1, MTMR11, MUC5AC, MYO1F, PARVG, PHACTR1, PI16, PIGR, PKDCC, PLCXD1, RARRES1, RUNX1, RUNX3, SHANK2, SLAMF7, SLC25A45, SPP1, STEAP3, TLR9, TNFSF9, TRPV6, UNC13D, WNK4, YOD1, ZDHHC13

Column: Datasheet1.pdf-1-SLAMF6
Genes (76): ABLIM3, AGR2, ANPEP, ARHGAP4, BIN2, C16orf89, C6orf15, CCL5, CD5, CD53, CEP85L, CFB, CHIA, CHRDL1, COL8A1, CST6, CTXN3, CXCR6, CYP1B1, EMILIN2, GCNT4, GLRX, GPR183, GZMA, H2BC21, HOXB5, ICAM1, IL2RB, IL2RG, IRF8, ISG20, ITGB7, JAK3, KCNJ11, KCNN4, KLHL6, KLRK1, KPRP, LAG3, LPIN2, LRRC31, LY75, LYN, MAMDC2, MFAP5, MMP7, MUC19, MUC20, MUC4, MX1, MYB, MZB1, NCF4, NFKBIZ, OAS2, PLXNC1, PTPN6, RIGI, S100A1, SERPINB12, SHC2, SLC26A7, SPATS2L, SPDEF, SPINK5, SYTL1, TF, TFF3, THBS1, TIFAB, TNFSF8, TRIOBP, TSPEAR, WDR31, ZG16B, ZNF503

Column: Datasheet1.pdf-1-SLAMF6_1
Genes (74): ABLIM3, AGR2, ANPEP, ARHGAP4, BIN2, C16orf89, C6orf15, CCL5, CD5, CD53, CEP85L, CFB, CHIA, CHRDL1, COL8A1, CST6, CXCR6, CYP1B1, EMILIN2, GCNT4, GLRX, GPR183, GZMA, H2BC21, HOXB5, ICAM1, IL2RB, IL2RG, IRF8, ISG20, ITGB7, JAK3, KCNJ11, KCNN4, KLHL6, KLRK1, LAG3, LPIN2, LRRC31, LY75, LYN, MAMDC2, MFAP5, MMP7, MUC19, MUC20, MUC4, MX1, MYB, MZB1, NCF4, NFKBIZ, OAS2, PLXNC1, PTPN6, RIGI, S100A1, SERPINB12, SHC2, SLC26A7, SPATS2L, SPDEF, SPINK5, SYTL1, TF, TFF3, THBS1, TIFAB, TNFSF8, TRIOBP, TSPEAR, WDR31, ZG16B, ZNF503

Column: Datasheet1.pdf-2-ARL9
Genes (96): ABCC8, ACSS3, ACTA2, ADAMTS3, AKNA, ANKRD6, ARK2N, ARSF, ATP8B1, B4GALT5, BTD, C2CD4B, CADPS2, CAMK2G, CAVIN2, CCDC88B, CORO1A, CSMD2, CYTIP, DAGLA, DCTN1, DSTN, DUSP3, DYNLT3, EDAR, EHD4, EPB41L4B, ESYT3, EVA1C, FAM20A, FBN1, GABRP, GHSR, GK, GLB1, GPSM2, HECTD1, INPP5A, IPCEF1, IQSEC2, ITGB8, KCNE3, KCTD15, KIF21B, KMT2B, LMO3, LPL, LPXN, LRRC8B, MCC, MIER3, MXRA7, MYL6, MYO5C, NABP1, NECAP2, NEK6, P2RY13, PAK6, PDCL2, PIP5K1B, PKIB, PLA2G4B, PLEKHD1, PREX1, PRR13, PRR16, R3HCC1L, RAC2, RASSF5, RBKS, RNASE1, RND1, SASH1, SIGLEC10, SLC45A3, SLC6A14, SMIM13, SMOX, SORBS1, SPAG1, SPATA20, SPSB3, ST3GAL5, TACC2, TNNC1, TRMT9B, TSC22D2, TSPAN1, UBE2H, UBL3, USP25, USP53, VEGFD, YPEL3, ZFAND6

Column: Datasheet1.pdf-2-ARL9_1
Genes (91): ABCC8, ACSS3, ACTA2, ADAMTS3, AKNA, ANKRD6, ARK2N, ARSF, ATP8B1, B4GALT5, BTD, C2CD4B, CADPS2, CAMK2G, CAVIN2, CCDC88B, CORO1A, CSMD2, CYTIP, DAGLA, DCTN1, DSTN, DUSP3, DYNLT3, EDAR, EHD4, EPB41L4B, ESYT3, EVA1C, FAM20A, FBN1, GABRP, GHSR, GK, GLB1, GPSM2, HECTD1, INPP5A, IPCEF1, IQSEC2, ITGB8, KCNE3, KCTD15, KIF21B, KMT2B, LPL, LPXN, LRRC8B, MCC, MIER3, MYO5C, NABP1, NECAP2, NEK6, P2RY13, PAK6, PDCL2, PIP5K1B, PKIB, PLA2G4B, PLEKHD1, PREX1, PRR13, PRR16, RAC2, RASSF5, RBKS, RNASE1, RND1, SASH1, SIGLEC10, SLC45A3, SLC6A14, SMOX, SORBS1, SPAG1, SPATA20, SPSB3, ST3GAL5, TACC2, TNNC1, TRMT9B, TSC22D2, TSPAN1, UBE2H, UBL3, USP25, USP53, VEGFD, YPEL3, ZFAND6

Column: Datasheet1.pdf-3-PGLYRP1
Genes (84): ADAMTS18, ALX4, ASGR2, BARX2, BATF3, BFSP1, BPIFB6, CHRM1, CLDN3, CLDN8, CLGN, COL9A2, CRACR2A, CYP4A11, DDX59, DEGS2, DHX58, ELAPOR1, F5, F7, FAM177B, FAM184B, FCAMR, FLT3, FOXI1, FRK, GALR1, GPR65, GPRC6A, HAL, HPD, IRX1, IRX2, IRX4, KCTD4, KLHDC8A, KRT8, LAMA1, MATN1, MXRA8, NKX3-1, NRG2, OBP2B, OLFM4, PAH, PHLDA1, PI3, PLEKHS1, POU2AF1, PPP1R12B, PPP1R1B, RFLNA, RFX6, RGS1, RIPOR2, RNF182, RNF222, SAA2, SCGN, SEL1L3, SERPINA1, SIDT1, SIX2, SLC12A2, SLC16A10, SLC16A11, SLC17A9, SLC28A3, SLC5A5, SLC5A8, SLC9A4, SLCO4A1, SOX9, SPARCL1, STAC2, TAS2R41, TESC, TFCP2L1, TLR2, TMC5, TMEM213, TNIP3, WFDC2, ZBED2

Column: Datasheet1.pdf-3-PGLYRP1_1
Genes (81): ADAMTS18, ALX4, ASGR2, BARX2, BATF3, BFSP1, BPIFB6, CHRM1, CLDN3, CLDN8, CLGN, COL9A2, CRACR2A, DDX59, DHRS9, DHX58, ELAPOR1, F5, F7, FAM177B, FAM184B, FLT3, FOXI1, FRK, GALR1, GPR65, GPRC6A, HAL, HPD, IRX1, IRX2, IRX4, KCTD4, KLHDC8A, KRT8, LAMA1, MATN1, MXRA8, NKX3-1, NRG2, OBP2B, OLFM4, PAH, PHLDA1, PI3, PLEKHS1, POU2AF1, PPP1R12B, PPP1R1B, RFX6, RGS1, RIPOR2, RNF182, RNF222, SAA2, SCGN, SEL1L3, SERPINA1, SIDT1, SIX2, SLC12A2, SLC16A10, SLC16A11, SLC17A9, SLC28A3, SLC5A5, SLC5A8, SLC9A4, SLCO4A1, SOX9, STAC2, TAS2R41, TESC, TFCP2L1, TLR2, TMC5, TMEM213, TNIP3, WFDC2, WFDC5, ZBED2

Column: Datasheet1.pdf-4-GABARAPL2
Genes (49): A2ML1, ACP5, ADA, AKR1C2, ANGPTL1, ANTXR2, BHMT2, BPIFB2, CD3E, CD44, CD69, CLCA1, DEGS2, DPP4, ERN2, ETV4, EVI2B, FGD3, FTH1, GCNT3, HAND2, HERC5, ICOS, INKA2, ISG15, ITK, JCHAIN, MILR1, MUC16, MUC5B, PLA2G15, POLB, RNF125, RNF183, RUNX2, SASH3, SELE, SERPINB11, SFRP2, SLC26A4, SLC9A2, SMPD3, SPNS3, ST6GAL1, TAC4, TCEAL1, VAV1, VPS45, ZRANB1

Column: Datasheet1.pdf-4-GABARAPL2_1
Genes (45): A2ML1, ACP5, ADA, AKR1C2, ANGPTL1, ANTXR2, BHMT2, BPIFB2, CD3E, CD44, CD69, CLCA1, DEGS2, DPP4, ETV4, EVI2B, FGD3, GCNT3, HAND2, HERC5, ICOS, INKA2, ISG15, ITK, JCHAIN, MILR1, PLA2G15, POLB, RNF125, RNF183, RUNX2, SASH3, SELE, SERPINB11, SFRP2, SLC26A4, SLC9A2, SMPD3, SPNS3, ST6GAL1, TAC4, TCEAL1, VAV1, VPS45, ZRANB1
